Source: Rummagene, which extracts columns of genes from supplementary tables. Genes are given as human symbols even where the study used another organism, and not in the table's order.

Genes (23): BCL2, CCN5, CD55, CDH16, CHI3L1, COX7A1, DIRAS2, DSC3, GPM6A, HLA-DRB5, ITGA2, LAMB3, LRRC15, MTARC1, MUC1, OGDHL, PLA2R1, PNP, PRRX1, SFTPB, SLC25A15, SPOCK2, SPTBN2
Column: fonc-12-887977.nxml--Gene_name
Caption: LNM, we retrieved a total of 3,446 DEGs. The intersection contained 23 DEGs ( **Table 2**)  Intersection containing 23 DEGs associated with LNMSPTBN2CDH16CCN5PNPSFTPBCD55BCL2MUC1ITGA2COX7A1CHI3L1GPM6APRRX1PLA2R1LAMB3DSC3HLA-DRB5MTARC1LRRC15SPOCK2DIRAS2OGDHLSLC25A15

Paper: PMC9465038
